Gene lists read by software from the paper's tables and supplementary files (Rummagene). Names were converted to human gene symbols, whatever the organism studied; row order is not kept.

Genes (16): CDC45, CDC6, GINS3, GINS4, MCM10, MCM2, MCM3, MCM5, MCM6, MCM7, ORC1, ORC2, ORC4, ORC5, ORC6, RECQL4
Column: 29.nxml--Drosophila
Caption: establish the replication initiation complex and the replication fork are highly conserved in eukaryotes (**Table 1**)  Key proteins required for helicase loading and activationORC1ORC2ORC3ORC4ORC5ORC6CDC6CDT1MCM2MCM3MCM4MCM5MCM6MCM7MCM10CDC45SLD5PSF1PSF2PSF3TopBP1RECQL4Treslin/ticcr

Genes (19): CDC45, CDC6, CDT1, GINS3, GINS4, MCM10, MCM2, MCM3, MCM4, MCM5, MCM6, MCM7, ORC1, ORC2, ORC3, ORC4, ORC5, ORC6, RECQL4
Column: 29.nxml--Mammalian_homolog

Paper: PMC5586379
